Paper: PMC5630192
Source: Rummagene, which extracts columns of genes from supplementary tables. Genes are given as human symbols even where the study used another organism, and not in the table's order.

Column: main.nxml--Associated_eQTLs
Genes (8): BNC2, EXOC2, FANCA, IFT54, NMB, PBLD, RUNX2, SLC24A4
